Paper: PMC4673133
Source: Rummagene, which extracts columns of genes from supplementary tables. Genes are given as human symbols even where the study used another organism, and not in the table's order.

Column: oncotarget-06-21878-s002.xlsx-Control_PBX-Symbol
Caption: expressed in response to EGF signaling require PBX1 for their regulation (Fig. 1D and **Table S1**)
Genes (323): SPOCK1, P2RY2, ETS2, BHLHE40, RGS2, F2RL1, PMEPA1, PLEKHS1, MAP6D1, ZNF365, OVGP1, SEMA4B, MYB, SASH1, EGLN3, GRB10, KCNF1, NUMBL, CAMSAP1, SIPA1L2, ACHE, SHLD2, IL27RA, HSPE1, FERMT2, PTGER2, SLC10A3, SMAD3, RGCC, STK40, SNAI2, GPRC5A, BAZ1A, ZSWIM6, RBM38, COX16, CARD10, RBMS1, ARAP2, SOX8, RNF38, SLC31A2, BCAS1, MTRFR, ARMCX1, FAM131A, HOXC6, CDH18, HTT, KDM6B, TMEM65, PPARG, ASPHD2, LONRF3, MVB12B, EGR3, ADORA1, PRR15L, CLPS, HMGA1, TUBB2A, KIF1B, EFNA1, ZYX, TRIM24, CAVIN1, ADORA2B, ST3GAL1, MIDN, CORO1A, C6orf141, CPXM1, PPT2, TFPI2, CEBPA, OTULINL, TNFRSF11B, FJX1, BTG3, ASF1A, WTIP, CPLX1, MLC1, ELF5, PHLDA1, RNF144B, UPP1, TP63, KREMEN2, ST8SIA4, SPHK1, FAM110A, ARMC7, EPN3, SPTLC3, KBTBD7, ACTG2, CCND1, RETREG1, CCNA1, CEACAM1, ING4, CCDC120, ATP1B1, FBXL18, BOK, SEMA4F, CEMIP, ERRFI1, DOK7, TOX2, CAMK2G, B3GNT6, CCN1, TRIM23, RTKN, FGD3, KLF13, ALOX5, LRFN4, TRIM47, MUC5AC, FAM107B, DKK1, MYEOV, GAL, RAB31, DUSP4, MAEA, ATP2B1, FANCE, IRX2, SPIRE1, NAB1, SEC14L2, EID2, MLLT10, TRIB1, PALS1, PPP1R3C, NUP35, TFF1, EPOR, NPAS1, MCL1, IRF5, IGF2BP2, ITGA2, TNFRSF21, METTL25, LONRF2, ARID4A, KCTD11, PACRGL, GDF15, CCNYL1, KLF6, PKMYT1, SRF, CLDN1, OVOL2, ANKRD35, CYP1A1, SAMD9, TNFRSF12A, ARHGEF2, ARL14, MYCN, DNAJC22, STX3, MYADM, RARA, CCNG2, BIRC3, CASP9, DUSP6, ARHGAP12, TMEM200A, SYTL2, PSAPL1, FBLIM1, FOXQ1, GRAMD2B, ZBTB46, EGR2, PPFIBP1, ORC5, HEXIM2, GJB2, TENT5B, ERO1A, CBLB, CDC42EP1, DUSP5, TMEM158, DUSP14, VKORC1, TSC22D3, GPR137C, FOXO1, MOB3C, STAMBPL1, KBTBD11, ZCCHC12, PPP1R3D, CFAP46, CNNM2, OXTR, JAG1, CLCF1, SPRED1, BCL11B, ACP6, GCNT1, PTRH2, PITX2, MOCS1, RGS22, SLC16A5, FRAT2, ZSWIM4, SERPINA3, KCTD13, SLC16A9, TES, LYSMD4, MALL, RNF43, CDKN2B, TMEM59L, RASD1, THBS1, SPG11, HCAR1, KLK6, KCNJ8, CYP24A1, SPIRE2, IFFO2, NEMP1, CSTF2T, LFNG, SIRT4, SGMS2, HBEGF, NHS, NOP16, KCTD18, SUOX, TGM2, CXCL8, BMF, IER3, RNF148, CNGB3, POLG2, CTNNAL1, CPNE1, ZMYND8, FAM53B, S1PR3, IFNGR2, SLC7A1, EGR1, CCN2, AQP3, CORO1C, RRP12, PAQR7, KLF4, AGR2, SEC14L1, FKBP5, DSC2, SPOCD1, ABCA1, NCOA1, PAX9, STMN3, RAB7B, LYSMD2, SYBU, TELO2, FAM89A, DTWD1, CBFB, SLC2A12, GPR87, PHLDA2, SLCO4C1, DIO3, H6PD, PLEKHO1, PPFIBP2, SMAD6, PLPP1, AASDHPPT, PIM2, PTPRE, WFS1, NAB2, FHL3, NKX3-2, ANXA1, INPP1, ID2, BAIAP2, MAP2K3, CXCR4, P2RY6, CLDN4, CLMB, FHL2, SYT12, ANKRD50, CENPQ, SERTAD1, BZW1, UBALD2, RBBP8NL, MESP1, EDN1, PDLIM5
